Paper: PMC8851333
Gene lists read by software from the paper's tables and supplementary files (Rummagene). Names were converted to human gene symbols, whatever the organism studied; row order is not kept.

Column: DataSheet_2.xlsx-deleterious_variants_in_other_H-Unnamed_1
Caption: Click here for additional data file
Genes (7): FANCI, ATM, RAD51D, RAD54L, RAD51C, CHEK2, BRIP1

Column: DataSheet_2.xlsx-all_varants_in_21_genes-Unnamed_1
Caption: Click here for additional data file
Genes (21): ATM, BRCA2, PTEN, FANCA, RAD54L, BARD1, ATR, BRCA1, RAD51C, RAD51B, EMSY, RAD50, FANCI, PALB2, CHEK2, BRIP1, MRE11, ABRAXAS1, RAD51D, NBN, CHEK1
